Paper: PMC11515766
Gene lists read by software from the paper's tables and supplementary files (Rummagene). Names were converted to human gene symbols, whatever the organism studied; row order is not kept.

Column: 12888_2024_6195_MOESM1_ESM.xlsx-Supplementary_Table_2-Gene_name
Genes (14): ACE, DRD2, DVL3, GSK3B, HTR1A, HTR2A, SLC17A7, SLC1A2, SLC6A15, SLC6A2, SLC6A3, SLC6A4, TNF, TP53

Column: 12888_2024_6195_MOESM1_ESM.xlsx-Supplementary_Table_3-Gene_name
Genes (47): AADAT, AANAT, ABCA13, ACE, AKT1, ANK3, APOE, BCHE, BDNF, CFH, COMT, DBH, DICER1, DRD2, DVL3, EGF, GAL, GMIP, GNAL, GSK3B, HTR1A, HTR2A, IDO1, IGFBP3, IL10, IL6, KYAT1, MAOA, MTHFR, NGFR, NPY, NR3C1, PAWR, S100B, SLC17A7, SLC1A2, SLC6A15, SLC6A2, SLC6A3, SLC6A4, SP4, TNF, TP53, TPH1, TPH2, TSNAX, VDR
